Gene lists read by software from the paper's tables and supplementary files (Rummagene). Names were converted to human gene symbols, whatever the organism studied; row order is not kept.

Genes (65): CITED2 RGS2 TSPAN3 RNASE1 KRT20 EPCAM PPL FABP1 FOXA3 KRT1 HEPH HSD17B2 MEP1A ANXA1 PROM1 MUC5AC RAB38 MYO1A JCHAIN HNRNPK IQGAP2 MUC3B KCNE3 CYSTM1 KRT8 SULT1C2 CLDN18 TM4SF4 SEMA4G LYZ MLPH TFF3 PKP1 LGALS4 SLC39A7 AQP3 GJB2 CDH17 TFF1 TPD52 TSPAN1 DAZ4 PAX9 RNASE4 PIGR GKN2 CTSE AGR2 ITLN1 AGR3 REG4 GKN1 ANXA10 GOLM1 OCIAD2 ALDH3A1 SELENBP1 TFF2 LIPF VILL ADH7 MUC13 PERP HMGCS2 CA2
Column: v1.xml-Table_1-GeneSymbol

Genes (18): FABP6 SULT1A1 ACTG2 GPA33 RAB27A CLDN2 GJB1 LAMC2 GCG ATOH1 MUC4 MMP2 ITGB4 AKAP12 APOB NR2F6 VDR DPP4
Column: v1.xml-Table_2-Gene_symbol

Paper: PMC3811010
